Paper: PMC12749939
Gene lists read by software from the paper's tables and supplementary files (Rummagene). Names were converted to human gene symbols, whatever the organism studied; row order is not kept.

Column: 41598_2025_29089_MOESM1_ESM.pdf-10-MS4A1
Genes (35): ADAMTS5, AFF3, ANGPT1, ANGPTL1, ANGPTL7, APOE, BANK1, CASP12, CCDC80, CFH, CHSY3, CPAMD8, CXCL12, CXCR4, EDIL3, FOXL1, GRIK1, HEPH, HEPHL1, HLA-DQB2, HVCN1, IFI44L, IFI6, INHBA, KLRD1, MDK, MMP2, PDGFD, PDK4, PRKG1, PTGFR, PTH1R, RFTN2, SSTR2, TGFB3
